Paper: PMC9142050
Source: Rummagene, which extracts columns of genes from supplementary tables. Genes are given as human symbols even where the study used another organism, and not in the table's order.

Column: genes-13-00831.nxml--Substrate
Caption: and LC3B, can be deubiquitinated by USP10 and are known substrates (as summarized in **Table 1**)  Summary of the identified deubiquitination substrates for USP10YkiRPS3ARH2APCNAp53p62AMPKαBeclin-1NICD1G3BPSIRT6PTENMSH2mTORMEKFLT3-ITDSYKTIA1CFTRNexin 3HDAC6CD36Smad4αv integrinLC3BNLRP7P14ARFDnaKKLF4
Genes (17): AR CD36 CDKN2A CFTR G3BP1 HDAC6 KLF4 MAP1LC3B MAP2K7 MSH2 NLRP7 PCNA PTEN RPS3 SIRT6 SYK TIA1
